Source: Rummagene, which extracts columns of genes from supplementary tables. Genes are given as human symbols even where the study used another organism, and not in the table's order.

Genes (6): ATP1A3 ADH1C ATXN2 ANO3 ATP13A2 ATP6AP2
Column: Table_1.DOCX-0-ADCY5
Caption: as previously reported (16). Briefly, a panel containing 49 PD associated genes was applied (**Supplementary Table 1**)  Click here for additional data file

Genes (6): DNAJC6 DRD2 CIZ1 EIF4G1 FBXO7 FA2H
Column: Table_1.DOCX-0-ATXN3
Caption: as previously reported (16). Briefly, a panel containing 49 PD associated genes was applied (**Supplementary Table 1**)  Click here for additional data file

Genes (6): HTRA2 IL1B GCH1 GNAL GIGYF2 LRRK2
Column: Table_1.DOCX-0-GBA
Caption: as previously reported (16). Briefly, a panel containing 49 PD associated genes was applied (**Supplementary Table 1**)  Click here for additional data file

Genes (6): PRKN MR1 PACRG PANK2 MCCC1 PARK7
Column: Table_1.DOCX-0-MAPT
Caption: as previously reported (16). Briefly, a panel containing 49 PD associated genes was applied (**Supplementary Table 1**)  Click here for additional data file

Genes (6): PINK1 SGCE PRRT2 PRKRA RAB39B PLA2G6
Column: Table_1.DOCX-0-PDYN
Caption: as previously reported (16). Briefly, a panel containing 49 PD associated genes was applied (**Supplementary Table 1**)  Click here for additional data file

Genes (6): TBP SNCA TAF1 SPR SLC6A3 SYNJ1
Column: Table_1.DOCX-0-SLC2A1
Caption: as previously reported (16). Briefly, a panel containing 49 PD associated genes was applied (**Supplementary Table 1**)  Click here for additional data file

Genes (6): VPS35 UCHL1 THAP1 TH TUBB4A TOR1A
Column: Table_1.DOCX-0-TGM6
Caption: as previously reported (16). Briefly, a panel containing 49 PD associated genes was applied (**Supplementary Table 1**)  Click here for additional data file

Paper: PMC7775523
